Paper: PMC11999961
Gene lists read by software from the paper's tables and supplementary files (Rummagene). Names were converted to human gene symbols, whatever the organism studied; row order is not kept.

Column: Table1.xlsx-Foglio_1_-_normalized_betweenne-Unnamed_2; Table1.xlsx-Foglio_1_-_normalized_betweenne-Unnamed_4
Genes (885): COLEC11, MAPKAPK2, MBD5, CDKL2, STK32C, CTTN, UIMC1, FGFR4, ITPR3, MEX3C, SNRPD2, STMN4, PDE4D, MAPK6, FCRLA, SFMBT1, ABCC8, SLAMF8, MTA2, CLEC4A, LYN, LCK, XPO5, CLEC4F, CELSR1, AHCY, LY6G6F, VCAM1, OMG, CEACAM16, REPS1, TNK2, KIR2DL2, RAPH1, PKDCC, GAK, KIR3DL1, CCNA1, COPB1, TP53BP1, CEACAM21, CDK9, HLA-DMA, ABCC12, SIK1, MRPL30, RPS27A, DSCAM, BCL2L14, FGFR2, RERE, CD83, SCMH1, ATXN3, KIR2DL5B, CCNB2, CSNK1D, RRM1, NFKB1, UBQLN4, ISG15, KCNAB1, BID, YWHAZ, PIM3, EPS15, CD79A, CD79B, SEPHS2, KIR2DS4, RAD23B, HNRNPM, VAV1, LY75, BMPR2, HNRNPA3, PFN2, GUCY2F, SCN4B, TP53, DAPK2, CSNK1A1, DAPK3, MAP2K3, PRKAB2, VSTM4, MAST4, STK33, PRSS3, TSSK3, CLEC4C, SPATA13, SKA2, NUMA1, SUPT5H, NONO, ABCC10, KAT5, CTR9, RSKR, CRK, CD8A, HLA-DRB3, KALRN, CSNK1E, WDFY1, PLA2R1, TESK2, PTPRU, FLT1, UBTD2, PDCD1LG2, ARHGEF6, RB1, HSPA4, ROR2, EPHA8, GRK7, CABLES1, PAICS, HHLA2, VCAN, CD84, SEMA3D, NPTN, IGSF8, UBASH3B, MINK1, RRM2, DCLK2, CHL1, MARCKS, CD300LG, MAP3K19, CD4, CLEC4E, PTPN7, HIPK3, MAP2K7, EPHA2, SLAMF7, BLNK, EPHA7, SIRT1, IGF1R, CD226, IL1RAPL1, MAP3K5, CCNL2, ABCB4, SHANK1, GRB2, PKMYT1, CRTAM, SCYL1, IGSF9, PPL, BAK1, KLRF2, IL40, CD8B, LSAMP, PRMT2, DAPK1, HSPA5, EPHA3, PSMD4, H2AX, PNCK, B2M, IGSF3, AP2A1, CSNK2A1, TSSK2, CLEC1B, PLK1, GSK3A, NRG2, PACSIN1, AURKA, MAPK14, MAP3K7, SCN2B, IGSF5, KIR3DS1, TREM2, ABCC9, TERF2, STK40, MPZL2, JAM3, LSM14B, PDPK1, BMPR1A, MYLK4, VSIG1, TNK1, SSH2, TREML4, TK1, IGSF11, CLEC9A, NFATC4, PSMD1, RPL27A, SPIN4, TAP1, CLEC17A, IRAK1, PAK4, HLA-DRB5, DSP, UBQLN3, ARHGAP32, SYK, RET, BAD, DNMT3B, DAAM1, IRS1, BCL2L1, TDRD10, MAP2K2, RPL8, CSNK1G2, KIT, RIMBP3B, HAPLN4, MMS19, FCMR, BRAF, RPS6KC1, CLEC10A, EPHB1, PDLIM7, CBX5, DOCK3, VAV3, TAPBP, JAM2, ARHGEF19, APC, TBCK, RRM2B, HERC2, TP53BP2, CCNI, H3C1, BRCA1, BIN1, SPTBN5, VSTM1, KIR2DS3, CXADR, SBK2, MRC1, PSG2, CCNO, ITSN1, PTK2B, LATS1, VSIG8, PHLPP1, HLA-G, MAPKAPK3, SHANK3, ACTN1, SIGLECL1, STAC3, PRKX, VSTM2L, ARHGEF26, CCNB1, ABL2, CIT, OTOR, MICA, LILRA1, ABCC11, HTATSF1, DOCK1, NEK10, RIMBP2, MERTK, CEACAM4, CABLES2, TMIGD2, DICER1, CPNE7, NEK5, MAPK8IP2, HLA-A, ARHGEF37, ULK4, VCPIP1, ILF3, TSG101, MAPK4, EPHB2, BTNL9, IRAK3, TRIB2, MAP3K3, PRNP, LRP1, EPS8L3, RBL2, VAV2, H4C1, PTS, SQSTM1, CXCL6, CCNG1, ERBB2, HOXB2, YWHAB, TOM1L2, ARAF, MYBPC1, KIR2DS2, KLRF1, CD48, MALT1, CNTN6, ULK1, JAK1, OR2B11, TEK, MARK2, ERBB3, VCP, MARK4, MPP4, ABCB1, CCNC, SNRPF, KAZALD1, CAND1, GSK3B, SORBS2, EPHA10, YWHAQ, STAM, HEPACAM, CD2, BCL2, MGMT, PTK2, CLTCL1, ARHGEF4, CSNK1G3, TRIB3, DIAPH1, SPTA1, STK32B, PXK, CAB39, MXRA8, SRMS, APP, TMIGD1, PTK6, DIPK1B, CD300LD, RPS6KA2, CDK4, ELAVL1, TNRC18, HLA-DQB2, L3MBTL3, KIR3DL2, SH3GL3, TRB, PTPRJ, CNTD1, PILRB, CCND2, STKLD1, ABL1, TDRD6, MAPK15, TYK2, DYRK1A, BAHCC1, MAP3K14, ABCG4, EPHA4, NCK1, NRBP2, PRG2, OBSCN, UBD, LY9, SH3GLB1, PDGFRL, AAK1, MACF1, PRKCB, SKP1, PWWP2B, VSTM2B, CD2AP, ICAM2, STK4, ARHGEF11, ABCD2, AXL, IRS4, CD200R1L, HSP90AB1, MAPKAPK5, NUB1, HLA-DRB1, ESAM, TUBB, IGSF9B, PDGFRA, HLA-C, ICOS, KIR2DL1, ADGRA2, ASAP1, HLA-DRA, PFAS, IL10RA, CHRNA1, USP39, CD7, VSTM5, H3-4, NCK2, GAPDH, SDK2, PKN1, CRKL, SLAMF6, MYLK, USP8, INF2, JAK3, CTTNBP2, PLCG1, MPP7, PTPRR, ATXN7, ASAP2, SIGLEC6, SNRPG, ITGA4, GRK2, MEF2C, WASF1, LRRC24, HNRNPA2B1, SFMBT2, MYBPC2, YWHAG, PABPC1, NEK7, PWWP2A, DLG1, ILK, CD200R1, MYBPHL, ARHGEF7, CNTN5, CSF1, SH3YL1, ICAM1, PSTPIP1, GLIS3, HLA-DPA1, ZMYND11, TAPBPL, RASA1, NOTCH1, ATM, SH3RF3, SMAD3, DSCAML1, HLA-DOA, FASLG, ABCB11, SPTBN4, STK25, SHF, UBC, TDRD5, HLA-DRB4, SH3KBP1, ICOSLG, SRSF1, TARS1, STAT1, RNF17, EP300, HAPLN2, TIMM9, MSN, FCAMR, CKS1B, UBL4B, HFE, LILRB4, CLTC, CCND3, PSMD9, PPBP, ALK, PKM, NTRK1, TARM1, EGFR, TGFBR1, CLMP, UHRF1, STK11, EPN1, CASK, GART, CD244, ERBB4, NECTIN1, MAP3K8, PLEKHO2, IGDCC4, HSPA8, CCNI2, MAP4K1, TJP1, SNX30, ABCC4, BCAR1, CUL1, PRKCQ, HLA-DOB, MUSK, MAP3K2, ABI1, HMCN1, AMPH, RPS4X, FCHSD2, CD300C, SORBS1, PRKAR1B, IGFN1, ANKUB1, HGS, PRKD3, GLYATL2, UNC5C, CEACAM18, SGK3, RPS6KA6, BCL2L11, CSNK2A2, DIPK2A, NUCLEOLIN, MYLK3, PSMB9, PRKAR2B, CFTR, EZR, PRKAB1, SUMO1, IGF2BP3, BLK, VSIG2, BARD1, STK3, CSK, PSG11, TTBK1, ABCC6, YY1, LILRB5, HLA-DQA1, PRKCA, KDR, HDAC1, HLA-DMB, PLEC, PFN1, FTHL17, NCAN, USP7, UNG, CDK5R2, RGS9BP, NEK6, STAC2, CD1C, CCNT1, TDRD15, CAMKV, IL1R2, ADRB2, CEACAM6, TRIM28, ABCB10, BCL2A1, NCR1, CTNNB1, CEACAM19, RBL1, CHUK, LRRK2, HMCN2, CCND1, SRPK2, LAMTOR2, EIF4A3, PRKD1, CLEC7A, RAET1G, CADM4, PTCRA, VPREB3, H3-3A, MRC2, IRAK4, CD300E, SPACA5, CCNA2, TEC, MAPK8IP1, IGFBP7, SFN, PRKACA, BCAN, PKD1L2, AHI1, PKN3, NCKIPSD, ZNF185, SCN3B, SPTBN2, EPHA5, AKT1, MEF2A, CTDP1, CD200, BOK, LYZL1, SBK3, IRS2, PALLD, EPS8L1, RPS6KA1, STX1B, GTF3C1, PIK3R1, FYB1, ARHGEF38, FN1, PAK3, GRK4, PIK3R2, HIPK4, YWHAH, MAPK8IP3, CDK5, ARHGEF16, RPS6KB1, SRC, STAM2, YES1, EVL, ROS1, CTLA4, SGK2, UNC5A, PHKG2, NCOR2, CDKL4, PSKH2, CSNK1A1L, HCK, IGSF1, IGSF21, CCNP, TREML2, HLA-B, MCL1, TTN, MPZ, PFKFB1, TSSK6, GEMIN7, CDK1, MARK3, VHL, HSP90AA1, RPS6KL1, CLEC4D, EFS, ABCC1, ALPK2, MAP2K1, MPZL1, EPHB4, SUMO2, RUNX1T1, PTPRB, CD274, PRKAA1, MAPK3, MILR1, STK26, PSKH1, FES, CEACAM1, ATP1B1, REG4, FRK, NCR2, SH3TC1, PRKAA2, SIRPB2, CAMKK2, KIR2DS1, CSNK1G1, CAMK1D, MYBPC3, VSIG10, STAT3, SIRPB1, CCNF, MAPK8, FYN, IZUMO1, NEDD8, MAP3K10, BAG3, MYH9, NOXA1, CD69, ABCC3, NEDD9, GPA33, RPS6KA4, SP1, BMF, GRAPL, ACVR1C, MAP3K1, L3MBTL4, NEK8, TIMD4, DST, CUL3, NECTIN4, LYZL4, PCLO, FGFR1, SIGLEC15, TEX14, NEK4, STK31, BTN3A2, PCNA, MAK, LAIR2, ACVR2B, PRKCH, PTPRF, UBTD1, MDM2, FMNL1, GAB2, BAIAP2L2, INSR, SUB1, COQ8A, SCYL2, GRK5, BMX, DIPK1C, ATXN2L, ABCB8, LYZL2, PRKACB, MPZL3, IL20RA, CDKL1, SBK1, ITK, IKBKB, STK24, TRIP10, ILDR1, CD302, FGFR3, PDIK1L, LMTK3, SMN1, ATXN2, CADM2, SPTAN1, NEK3, CCNE1, ARRB2, EPHA6, SH3GL2, LIMK1, CDK2, GRK1, DIPK1A, HLA-E, CHEK1, PXDNL, RIMBP3, RAF1, NDUFA9, WEE2, BBC3, NAA38, IL18BP, JAK2, INSRR, PLCG2, RPS6KA3, ARHGAP27, ULK2, ABCG8, G3BP1, ARHGAP9, ENAH, CDK5R1, ESR1, CD80, DCLK1, NPM1, PAK1, BCL2L13, CDKN2A, MYC, KIR2DL3, SIGLEC9, HAVCR1, SLAMF9, NIM1K, SCYL3, FNBP1L, DIPK2B, MCF2L, SPTBN1, DAXX, ALPK3, CD300A, HSPG2, MOG, CD207, HLA-DQA2, TAP2, PLEKHA7, LILRA5, YWHAE, PFN4, TRA, TERF1, PWWP3B, VARS1, PLS3, CSNK2A3, MAPK1, C3, RPL27, LILRB2, BTK, STK32A, ADAMTSL1, YLPM1, EPS8L2, CLEC12A, KIR2DL5A, LILRB1, SIRPD, LRRK1, NEXN, SCML2, MAP3K4, MIA2, PRKCD

Column: Table3.xlsx-Annotation-MyList; Table3.xlsx-Annotation-Gene_Symbol
Genes (21): MAPK1, CD226, ARHGAP27, ASAP1, MEF2C, NFKB1, AHI1, MINK1, MAP3K14, RPS6KB1, COPB1, JAK1, STAT3, YWHAG, JAK2, BCL2, VAV2, UBASH3B, TYK2, MAPK3, MERTK

Column: Table4.xlsx-Annotation-MyList; Table4.xlsx-Annotation-Gene_Symbol
Genes (24): MEF2C, NR3C1, CD226, JAK2, TNFRSF1A, ASAP1, MAPK3, COPB1, MAP3K14, YWHAG, CAMK2G, GRAP2, CD40, CBLB, RPS6KB1, PHKG1, TYK2, CD86, MAPK1, PHACTR2, STAT3, TNXB, JAK1, MINK1
